Gene lists read by software from the paper's tables and supplementary files (Rummagene). Names were converted to human gene symbols, whatever the organism studied; row order is not kept.

Genes (5): CD22, CD274, EGFR, MSLN, MUC1
Column: cancers-15-02996.pdf-3-Unnamed_2

Paper: PMC10252117
